Source: Rummagene, which extracts columns of genes from supplementary tables. Genes are given as human symbols even where the study used another organism, and not in the table's order.

Genes (10): EMSY, FAM114A1, HOXB13, MUC6, MYCBP2, PRSS3, RAPGEF4, RNASEH2B, ULK4, XPO7
Column: v1.xml-Table_3-Gene_a

Paper: PMC7881048
